Paper: PMC9582482
Source: Rummagene, which extracts columns of genes from supplementary tables. Genes are given as human symbols even where the study used another organism, and not in the table's order.

Column: crt-2021-1133_S5_Table.pdf-0-Genes
Caption: < 0.05, Wilcoxon rank-sum test and absolute log2FC > 0.5 were identified (Fig. 3A, **S5 Table**)
Genes (25): ABCB1, BST2, CCL18, CCL28, CD47, CD99, CEACAM6, CXCL1, CXCL11, GAGE1, ICOS, IFIT2, IGLL1, IL11RA, IL4R, MAGEA4, MAPK3, MICB, PBK, PRAME, PRKCD, PTGDR2, RIPK2, SPACA3, STAT1
